Paper: PMC2839497
Source: Rummagene, which extracts columns of genes from supplementary tables. Genes are given as human symbols even where the study used another organism, and not in the table's order.

Column: 18_2010_Article_263.nxml--Symbol
Caption: Four TIMPs (Table **4**)  MMPs and their inhibitorsMMP1MMP2MMP3MMP4 (MMP17)MMP5 (MMP24)MMP6 (MMP25)MMP7MMP8MMP9MMP10MMP11MMP12MMP13MMP14MMP15MMP16MMP18MMP19MMP20MMP21MMP22 (MMP23)
Genes (29): ADAMTS1, ADAMTS4, ADAMTS5, BMP1, FKBP9, LOX, LOXL1, MMP1, MMP10, MMP19, MMP2, MMP9, P4HA1, P4HB, PCOLCE, PDIA3, PDIA4, PDIA6, PLOD1, PLOD2, PLOD3, PPIA, PPIB, SERPINA12, SERPINE1, SERPINH1, TGFBI, TIMP1, TIMP2

Column: 18_2010_Article_263.nxml--Target_processor
Caption: Four TIMPs (Table **4**)  MMPs and their inhibitorsMMP1MMP2MMP3MMP4 (MMP17)MMP5 (MMP24)MMP6 (MMP25)MMP7MMP8MMP9MMP10MMP11MMP12MMP13MMP14MMP15MMP16MMP18MMP19MMP20MMP21MMP22 (MMP23)
Genes (11): MMP1, MMP10, MMP11, MMP13, MMP14, MMP16, MMP2, MMP3, MMP7, MMP8, MMP9

Column: 18_2010_Article_263.nxml--Inhibitor_target
Caption: Four TIMPs (Table **4**)  MMPs and their inhibitorsMMP1MMP2MMP3MMP4 (MMP17)MMP5 (MMP24)MMP6 (MMP25)MMP7MMP8MMP9MMP10MMP11MMP12MMP13MMP14MMP15MMP16MMP18MMP19MMP20MMP21MMP22 (MMP23)
Genes (16): MMP1, MMP10, MMP11, MMP12, MMP13, MMP14, MMP15, MMP16, MMP19, MMP2, MMP20, MMP21, MMP3, MMP7, MMP8, MMP9
